Source: Rummagene, which extracts columns of genes from supplementary tables. Genes are given as human symbols even where the study used another organism, and not in the table's order.

Genes (7): CDK2, CYP11A1, CYP17A1, GAPDH, HSD17B3, PCNA, STAR
Column: Table_1.DOCX-0-Gene

Genes (6): CDK2, CYP11A1, CYP17A1, HSD17B3, PCNA, STAR
Column: Table_1.DOCX-1-Antibody

Paper: PMC13616769
